Paper: PMC11225029
Source: Rummagene, which extracts columns of genes from supplementary tables. Genes are given as human symbols even where the study used another organism, and not in the table's order.

Column: mmc7.xlsx-17A-Supp_File_17A_Differentially_edited_genes_overlapping_with_Boudreault_et_al_2016_study
Genes (177): ABI1, ACIN1, ADAR, AGFG1, ANKRD10, ANKRD11, ARHGAP11A, ARHGAP12, ASAP1, ASPH, ATAT1, ATXN7L1, BNIP2, BORA, BPTF, BRD4, BTRC, CALU, CAMK2D, CAMKK2, CCDC136, CCDC15, CCNC, CCNL1, CDKN2AIP, CELF1, CELF2, CFLAR, CLDN12, CLIP1, CLK4, CNOT4, COBLL1, CPSF6, CWC22, DCAF10, DNM1L, DST, E2F3, ECE2, ECT2, EDC3, EIF4A2, EIF4H, ERBIN, ERI3, FAABTP, FAM78B, FBXO34, FLCN, FOXK2, G2E3, GAPVD1, GDAP2, GEN1, GLS, GPBP1, GTF2A2, HBS1L, HMGA1, HNRNPA2B1, HNRNPC, HPS3, HUWE1, IL34, ILF3, IQCE, IQSEC2, IVNS1ABP, JMJD1C, KAT5, KAT6A, KMT2E, LRRFIP1, MACF1, MATR3, MAX, MBNL2, MDM2, MFF, MICAL3, MIS18BP1, MON2, MORN1, MSH4, MTIF3, NABP1, NASP, NCOA7, NCOR1, NDE1, NEDD4L, NEK1, NEMF, NEURL4, NEXN, NFX1, NIPA2, ODF2L, OPA1, PAN3, PARP9, PCGF5, PHACTR4, PIGA, PITPNB, PNPLA7, POLG2, PPFIBP1, PPP1R12A, PREPL, PRPF39, PUM2, QKI, RAB6A, RANBP3, RBM39, RBM4, RBPJ, RBPMS, RFX5, RIF1, RNF13, RNF135, RNPS1, RSRC1, RSRC2, RTN4, SAMHD1, SCAF11, SENP1, SENP6, SFI1, SFSWAP, SKIL, SLC23A2, SLC60A1, SLC66A2, SLFN12, SMC5, SON, SPEF2, SPOPL, SRGAP2, SRSF3, SRSF5, STAM, STX3, SUV39H2, TACC2, TBP, TCF12, TCF25, TLK2, TMEM132A, TMEM168, TMPO, TNIP1, TOGARAM1, TPP2, TRA2A, TRAPPC13, TRPC4AP, TSPAN9, TXNL4A, UBAP1, UBR2, UBR3, UPF1, VLDLR, WSB1, XDH, ZMYND11, ZMYND8, ZNF638, ZNG1A, ZYX

Column: mmc7.xlsx-17A-Unnamed_1
Genes (6): DNM1L, HNRNPA2B1, PUM2, SCAF11, TPP2, ZMYND8
